Paper: PMC5402646
Gene lists read by software from the paper's tables and supplementary files (Rummagene). Names were converted to human gene symbols, whatever the organism studied; row order is not kept.

Column: 12864_2017_3674_MOESM1_ESM.xlsx-Expression_Human_ACC-Unnamed_0
Genes (815): TRIM2, ACOT7, CAPZB, IQGAP2, SYT1, METAP1D, EPHX1, STX7, MAP4, TPD52, ME2, VAT1L, RAB3C, ARPC1A, CAPZA1, AP2S1, RAB8B, PCBP2, GLS, SLC8A2, RUFY3, HSPA12A, CNRIP1, ITGA8, CCT4, GNA11, VAMP3, ATP6V0D1, CCT3, PRKACB, LGALS1, STXBP5, OLA1, LSAMP, SGSM1, NDUFA8, NTM, PSMG4, MAOB, PDCD11, RHOG, GNAT1, BLTP3A, MED11, FKBP1A, ATP5MK, ATP4A, CBR3, HADHA, TUBA8, PRPS2, SH3GL2, USP5, APC2, GARRE1, SNAP25, EEF1A2, AMFR, PPP1R7, IDH3G, BCAN, TPP1, HEPACAM, L1CAM, HNRNPA2B1, TNC, ALDH1B1, BASP1, CUX2, RAP2B, CCT2, CCDC136, CRYZ, LMNB1, RAB33B, HDHD2, CENPF, SCCPDH, GNAL, PRRT2, FARSB, PMP2, ADISSP, CEND1, CAMK2G, AHSA1, GNAZ, ACO2, ARRB1, FLOT1, ZNF567, MICAL2, QDPR, CYRIA, ATP2B4, SIRT2, AK5, DDAH2, SYT12, GSK3B, LRRFIP1, ANKRD24, DUSP23, CD38, CLDN11, MTHFD1, VAMP2, HK1, ATP1A1, GOT2, TLN2, NIPSNAP3A, OXR1, PPP2R1B, TUBB2A, TAGLN3, SRSF3, NDRG2, EHD3, RAB1B, CTBP1, SYP, LANCL1, FABP5, GANAB, GNA13, HNRNPR, PSD3, VGF, PPA2, PHYHIP, ZNF438, AARS1, CAMK2D, PDIA3, CSTB, CPNE9, ERP29, DBX2, BANP, MAPRE2, SEPTIN5, NPTN, RTN4, DYNC1H1, CSRP1, ACTN2, TKT, GNAS, DDX17, ACYP2, PRUNE2, CD59, RAB35, APOE, RBBP9, HSPA4L, GNB5, DDX1, AMPH, MYL6B, MED12L, WDR1, AFF2, REST, ATP6V1E2, PGK1, CRMP1, TNR, MAP1A, PPP3CA, DNM1, ATP6V1C1, SH3BGRL3, MYO5B, PDE2A, ALCAM, PSMD11, C1QBP, DECR1, NCAN, UHRF1, SLC2A1, AP2A1, GPR158, APP, IARS2, MYO5A, ACTA1, CCT6A, NCAM2, SLC25A3, DNMT1, CAPZA2, DNM1L, BROX, CAMKV, YWHAH, VPS9D1, PRKCG, DLD, RAB3D, PSMB4, SLC25A11, ZC3H12B, GPX4, RAP1GDS1, RNF20, SLC25A24, NDUFS2, MAP6D1, LZTFL1, SYNGR1, SLC1A3, ARFGEF2, IGSF8, FN3K, SIRPG, ARF5, STIP1, RTN3, CEP164, DCLK1, ATP1A4, P4HB, HSP90B1, NOS3, UQCRB, GRIA2, PDE1A, CLEC11A, GNAT2, SYT2, KHNYN, VCP, CFL2, TIMM13, RAB39B, MGLL, VAT1, ALOX5, CAND1, NEGR1, MT3, SPG7, TUBB1, NDUFA6, NPEPPS, MMUT, CAP2, METAP2, DGKB, ARPC2, EEF1G, NECAP1, PIP4K2A, GNAQ, TACC2, INPP5D, SAT2, CEP89, OXSR1, PCYT2, MAP2K1, DHDH, ARHGDIA, SFXN1, TUFM, REDIC1, DYNC1I1, PANK1, CYFIP2, DLAT, SYT5, UGP2, SFN, LHPP, HSPA8, STX1B, ADD2, ARHGAP35, NCF2, PGRMC1, CAP1, ROBO4, MAPK3, EPHB6, ACADVL, PAFAH1B1, DNM3, CALB2, CAPNS1, NECAP2, RPH3A, PFKM, RAB2A, NIN, KIF27, SYNM, CA2, ADD1, TUBA4A, GMFB, CLTCL1, PFKL, NINL, NAP1L4, ANXA7, PGM2L1, TMEM33, GSTM4, A2M, DNAH5, RAB5C, PAK1, BIN3, ACTR1A, PDCD2L, NDRG1, GBP3, ZBTB26, HINT1, MAP9, FLT4, GPHN, CRYAB, PPP3CB, GGCT, PTPN5, GDI1, ZSWIM3, WDR37, ICE2, RNH1, GCC2, MTA2, RALGPS2, PCBP3, HPRT1, AHCYL2, PLP1, YWHAG, LDHC, GET3, PNPO, MAPK1, COX4I1, ALDH4A1, OPALIN, FHAD1, CDC37, PLIN1, GNA12, THSD1, TRIM14, NDUFS7, ATP1A3, SLC12A5, ATIC, PGK2, TXNL1, SLC25A12, CANX, CUEDC2, CA1, FNDC3A, COL4A3, PPP1R1B, GPR37L1, ASRGL1, MDH1, RAB14, NIPSNAP2, LANCL2, HACD3, ELL, HPCAL1, UQCRC2, KPNB1, DDR2, PGLS, TAGLN2, NDUFA10, HAPLN1, RAP2A, ACP1, NAPB, PSD2, DNM2, TRIM21, ZSWIM9, CYB5B, TBCB, SRP14, S100A13, STXBP1, ZRANB3, DCTN1, RHOA, NIPSNAP1, CALB1, DES, ATP6V1H, KIF2A, TAGLN, SLC25A13, PPIB, DCLK2, KDR, ABHD10, DYNC1LI2, MCCC2, ATP2A2, ARG1, UCHL1, CADM1, PYGM, FBXO2, ACTN4, FSCN1, NCAM1, MYH10, RBM7, SLC1A4, GLO1, IDH3A, IMMT, PSMA6, CD81, BLVRB, PACSIN1, ANXA1, GNAO1, STOM, SCG2, RAB5B, SLC44A1, ARHGEF11, CD9, SLC1A2, EPB41L3, SECISBP2L, RAB11B, SH3GLB2, GNG2, GIMAP8, IRS2, FKBP4, EIF4H, SLC25A5, STMN1, GSTP1, NDRG3, AGL, PHGDH, SKI, CYB5R3, CALR, EMILIN2, ACTR3B, RCAN1, TUBB, MAP6, VDAC3, DPYSL3, ASAH1, CPNE6, LMNA, GSN, CUTA, GAD2, SYNJ1, ATP6V1B1, DNAJC5, CD47, AK1, HMOX2, CCP110, KHSRP, MYOZ2, ATP5F1D, MYADM, GAP43, WDR81, AP3B2, CNDP2, CLU, ALDOC, SPTAN1, PLLP, CADM4, CSNK2B, ATL1, PSMA5, DENND4A, DLG1, TFAM, PDIK1L, DDX23, MGST3, APOB, CNTNAP1, PAFAH1B2, CD101, TCP11L2, ME3, MAOA, ARHGEF7, TUBB2B, ATP5F1C, VIM, ANK2, MARCKS, PRDX1, DHX30, NCDN, SLC32A1, PFKP, UBQLN4, PSMB1, GPM6A, ARL8A, SNCA, SV2A, LAP3, CADM2, BIN1, MDH1B, SNCB, GIT1, PPM1D, UQCRC1, THY1, MAPRE3, PTPRZ1, SRI, GABARAPL2, NDUFV1, ENPP1, SUCLA2, RAB3B, ARL3, PIP5K1C, KIF5C, GOT1, VCAN, PPP2R1A, ATP8A1, TPM3, GDAP1, NRGN, PYGL, PFN1, PRNP, GFAP, SPR, PPP2R2D, TALDO1, NUDT3, PRKAR2A, SH3BGRL, PLEC, AP2A2, FANCM, USP34, RAN, TUBB4B, GALNT2, NGEF, WARS1, PTGES3, PDGFRA, CADM3, ACTR1B, PLCB1, ACAD8, YWHAB, TRAP1, OMG, CRKL, CHST9, IDH2, CLTA, CTNNB1, OPA1, GPI, PDXK, FER, MAG, SV2B, CORO2B, BSN, PRKAR2B, PTPA, PGD, ACTN1, TPPP, MOG, ERMN, OGDH, ALDH6A1, GSS, XYLT2, GUK1, FLT1, PFN2, INA, ATP6V1D, AP1B1, SPTBN1, PSAT1, CBR1, MDH2, RAB3A, VPS29, DGLUCY, SLC6A1, HIBADH, LDHA, AKR1B1, SPTBN2, AQP4, ACAT1, DNAH2, IDH3B, GLIPR2, STX1A, SSBP1, CCDC149, PSMB2, PALM, DCTN2, ESD, PITPNA, GPD2, TET1, AP2B1, ACOT13, SLC4A4, RAB4A, EEF2, APOO, ECH1, PLXNA1, GPM6B, KRAS, OPCML, DNAJC6, ALDOA, NCKAP1, GNB2, NAXE, PHYHIPL, ARL6IP5, NSF, NCEH1, CPNE5, ENPP6, COPS4, GAS2L2, DPP6, ADD3, NDUFB4, ABHD14B, NAPG, MYO5C, SLC25A4, GDI2, NRCAM, AHCYL1, PURA, FKBP2, RTN1, NQO1, ATP2B3, NDUFB9, RAP1GAP, HSD17B10, STK38L, SOD1, TPM1, HADH, NHERF1, STX12, ETFB, PRXL2A, SAR1B, S100B, MAP1B, SUCLG1, SYNPR, HPCAL4, RALA, PDE10A, SLC6A17, HSP90AB1, ARPC4, ATP2B2, ATP6AP2, PDE1B, ALDH1A1, CACNA2D1, PRKCB, CCHCR1, RACK1, GNAI1, CPE, HSPA9, NNT, S100A1, UBA7, TF, GDA, DSTN, DLG4, NAPA, SYNGR3, NDUFS4, MAT2A, CYC1, ARHGAP1, CPT2, MAP2, MKS1, IHH, TIGD4, GNAI2, ATP2B1, HNRNPH3, GRB2, HSPA4, HSPH1, TUBB3, CNTN1, NRAS, DLG2, DDAH1, MYH9, HKDC1, DPYSL5, SFXN3, SAMM50, RAB2B, FLOT2, ANXA5, ATP6V0A1, HPCA, FH, PSMB6, MAPT, MAP1LC3A, MAT2B, LY6H, KIAA0513, GSTM3, ETFA, ALDH5A1, VPS35, WDR47, NDUFS3, MCTS1, NEFH, XPNPEP3, EPB41L2, PRDX2, CSNK2A1, SLC3A2, CD200, DLST, NDUFB10, SNCG, ARHGAP42, ATP1B2, GLUL, NEFM, CRYM, HADHB, RAP1A, ACTR2, DPYSL2, SNX19, PIN1, NDUFS1, CORO1A, ATP1B1, ACSL5, STRAP, EPDR1, AP2M1, PDHB, NECTIN1, SYNPO, THOC7, PGM1, BRD10, HEBP1, PRKCA, PEA15, PPP5C, ARMC8, PADI2, DBN1, CFTR, CNP, PSMA4, GUCY2D, TMOD2, ALB, CAPN2, CLTC, SYNGAP1, SFPQ, NFASC, PPP3CC, CAMK2A
